Source: Rummagene, which extracts columns of genes from supplementary tables. Genes are given as human symbols even where the study used another organism, and not in the table's order.

Genes (30): ABHD12, ABI1, ADCK2, APAF1, B3GLCT, BCAR3, BRDT, CLDN4, COL6A2, DNAAF5, EYA4, FLACC1, FOLH1, LONRF2, MCC, MEOX2, MPPED1, OR4L1, PFKP, PPP1R16B, PSTPIP2, PTGES, PUM1, RAB1A, ROBO1, SULF2, TAGLN3, TANC1, UBE2E2, USP6NL
Column: jat-27-71.nxml--UCSC_RefGene_Name
Caption: Fig. 2B and **Supplementary Table 5**  Gene ontology enrichment analysis results for genes of the different sites near transcription start sitePRKCZ; SERPINA5KLK8; SULF2; CCR2GPR65; PRKCZHLA-H; GPR65; TNFSF8; CCR2ANGPT2; CCR2PRKCZ; IRS4CCR2SULF2TNFSF8PRKCZUBE2E2CHMLIFRD1KLK8SLC1A6PLD6ASTLPRKCZ; ANGPT2; MAPK10; TNFSF8; IRS4; CLDN4HLA-HCOPS4GPR65SERPINA5ANGPT2MAPK10CLDN4DMRTB1SLC6A18IRS4

Genes (31): ABCC9, ANGPT2, ARHGAP33, ARID1B, ASCC3, CARS2, CHML, CNST, COPS4, DOK6, DROSHA, DTD2, ERLIN1, FOXK1, GFPT2, GNA15, GPR65, HFE, IFRD1, LAPTM5, NCKIPSD, NOTCH4, PATJ, PGBD5, PRKCZ, PSD, RFLNA, SNTG2, SORCS1, TRAK2, TTC23
Column: jat-27-71.nxml--UCSC_RefGene_Name_1

Genes (32): ASTL, ATP2C1, ATP8A2, CCR2, CPNE4, CTSB, CYFIP1, DLGAP1, IFT140, IL17RA, INPP5A, INPP5B, KIRREL3, KLK9, LDB3, MCM2, MYT1L, NRG3, OSBPL10, PITRM1, PLD6, PROSER2, PTPRN2, SH3D19, SLC12A7, SLC6A12, SORCS2, SRPK3, TENM2, TNFSF8, TNXB, ZDHHC4
Column: jat-27-71.nxml--UCSC_RefGene_Name_2

Genes (29): BNIP3, COPB1, CYFIP2, FAM194C, FEZ2, GCK, GZMK, HLA-A, KRT23, LCT, MAPK10, MCF2L, MPPED2, MYOM2, NSF, OSBPL5, PTPRS, RABGAP1L, RASA3, RNF213, SLC15A4, SLC25A21, SPAG1, ST8SIA5, TIMP2, TLR6, UBA5, ZNF611, ZNF83
Column: jat-27-71.nxml--UCSC_RefGene_Name_3

Genes (32): ADAM19, ADAMTS17, ADGRF5, ADPRHL1, ADRA1B, ARHGAP8, COL4A1, DLG3, DMRTB1, DNM3, DYNC2I1, DYSF, FSTL4, GLP2R, MAEA, NID1, PCID2, PHF21B, PROZ, RHCE, SERPINA5, SH3BP4, SLC1A3, SLC1A6, SLC6A18, SLIT3, SPRED2, SUFU, TLR10, WWOX, YES1, ZNF106
Column: jat-27-71.nxml--UCSC_RefGene_Name_4

Genes (21): ANGPT2, ASTL, CCR2, CHML, CLDN4, COPS4, DMRTB1, GPR65, HFE, IFRD1, IRS4, KLK8, MAPK10, PLD6, PRKCZ, SERPINA5, SLC1A6, SLC6A18, SULF2, TNFSF8, UBE2E2
Column: jat-27-71.nxml--GeneSymbols

Paper: PMC6976716
